Gene lists read by software from the paper's tables and supplementary files (Rummagene). Names were converted to human gene symbols, whatever the organism studied; row order is not kept.

Genes (7): ATXN2, BAG3, CDKN1A, CELSR2, FTO, KLHL3, LPA
Column: CLC-48-e70235-s001.docx-1-Locus

Paper: PMC13792736
